Paper: PMC7884843
Gene lists read by software from the paper's tables and supplementary files (Rummagene). Names were converted to human gene symbols, whatever the organism studied; row order is not kept.

Column: 41419_2021_3453_MOESM17_ESM.docx-0-Gene_ID
Caption: Supplemental Table 7. SYBR Green primers used in the study
Genes (9): ACTB, AGO2, CHRAC1, DENND3, PTK2, PTP4A3, SLC45A4, TRAPPC9, TSNARE1
